Gene lists read by software from the paper's tables and supplementary files (Rummagene). Names were converted to human gene symbols, whatever the organism studied; row order is not kept.

Genes (10): DBP DLX5 HOXA5 MYBL2 RELB SALL4 TBX21 TFAP2C TFAP4 XBP1
Column: genes-16-01430.nxml-Table_1-Gene_Name

Genes (10): AR MYC NANOG NEUROG3 PPARG RUNX2 SNAI1 SNAI2 SP7 TP53
Column: genes-16-01430.nxml-Table_2-TF

Genes (10): AR FOXM1 FOXO3 KLF4 MYC NANOG POU5F1 SNAI1 STAT3 TP53
Column: genes-16-01430.nxml-Table_3-ID

Genes (10): AR FOXM1 FOXO1 FOXO3 MYC NANOG POU5F1 SNAI1 STAT3 TP53
Column: genes-16-01430.nxml-Table_4-ID

Genes (10): FOXM1 FOXO3 KLF5 MYC NANOG POU5F1 SNAI1 SOX2 STAT3 TP53
Column: genes-16-01430.nxml-Table_5-ID

Paper: PMC12733007
